Gene lists read by software from the paper's tables and supplementary files (Rummagene). Names were converted to human gene symbols, whatever the organism studied; row order is not kept.

Genes (1653): CEMIP2 LY96 PLEKHA7 CAMKMT PITPNM2 ACSL3 RB1CC1 AGO3 IFT43 GJB1 VPS54 NOTCH2 FAF2 PIGL HSPA1A ZNF292 MACF1 SELENOW ARHGAP21 EGLN3 SLC9A8 AGFG1 ZFP36 ARHGAP12 ACE2 ENOSF1 ASAP1 KLF10 ACSS2 GC NOP58 JUND MIB1 SERINC5 TCEAL9 LAMP2 KIAA0319L ORM1 RANBP17 MON2 NCKAP1 ARHGAP5 BRWD1 PELI1 SNX13 USP6NL HPN SLC40A1 LEPROTL1 SLCO3A1 IER2 USP25 RBFOX2 RGL1 GNAQ LEAP2 SERPINA1 ZC3H12A BORCS5 ZC3H3 BAG3 PICALM PDE8A FRAS1 UBAC2 PUDP ZBTB20 SERPING1 SHC1 PPP1R13L GLDC PLEKHA6 PPP3CA DDIT3 STAT2 ARHGEF11 KRT23 DOP1B GLUD1 MTMR11 RAB11FIP1 SLC9A7 PTK2B MPZL2 ZDHHC9 MAFF PIK3C2G A2M HPX TMPRSS4 DUSP10 PTPRG CIBAR1 NRIP1 PPP2CB SLC41A2 OAS1 MYO6 EPB41L1 GPRC5B BCAM ADAM10 AVL9 TM4SF1 MAP2K4 B4GALT1 THRB BICDL1 NBAS CHD7 TRAPPC9 GTF2IRD1 SOWAHC CREB3L3 LRP5 RAB9A DIAPH2 C1R TM9SF2 AHR TWSG1 PI4KA ITIH2 CFI NDRG1 MARCHF3 USP47 MGST2 RNF19A KIAA1191 SNCAIP KANSL1 TTI1 PPM1H LGR4 WNK2 LMAN2 HOMER1 CAB39 BHLHE40 CDH6 CEACAM6 PLCB1 PCNX2 ANKRD12 KLHL25 SARAF GNPAT TM4SF4 GUCY1A2 NCOA7 SLC27A3 GSTO1 OPTN DNASE1 CSTPP1 RTN4 RAB1A PPFIA1 MYO5B CYP4F3 ZNF10 EPC1 PPP4R1 STAT6 ITIH3 LHFPL2 KCNJ13 N4BP2L2 SPINT1 CDC42EP4 MEGF9 NRG3 DAB2IP HES4 LAMB3 TENT2 GRAMD2B SLC12A2 GPAA1 PRRG4 SACK1H TMEM41A NUFIP2 DHRS7 DGAT1 CDCP1 DLGAP1 SOCS6 IRF6 DENND1B ADH1C TMEM65 AHCYL2 IFRD1 SLC39A14 CXCL2 SNX25 C1RL ONECUT1 OS9 CAPRIN2 KCNK1 DNAAF9 STK3 VTN S100A14 TSPAN31 B2M BMAL2 DDX24 SMAD5 SERPIND1 IGFBP1 AZIN1 PPP1R1A UBR3 UGT2B11 GGCX SAMD4A CYBA BST2 ZFAND2A ZNFX1 MAN2A1 CAMSAP2 RAB6A INVS GPC3 FAM222B CDC14B NPW WDR72 ITSN1 CTTN S100A10 AHCTF1 OXR1 HOOK3 PTPRM NR1H4 LRRC1 PLXNB2 RND3 FGL1 IRF2BPL C12orf56 STK24 TMEM248 CCNL1 HINT1 DUSP5 KANSL1L FGB DNAJC5 GDF15 ANXA9 POM121 MGRN1 MAP4 NKTR ADNP CCNY MLLT3 HSD17B11 KDM5A FAAH2 EEA1 AFF3 COL6A1 RAB17 STXBP4 CHPT1 DAZAP2 SNAP29 AOX1 EXOC4 HECTD1 TDO2 MARCKS MORC4 TMC7 DENND2B C3 FBXO2 SMARCA1 LACTB2 PNKD HLA-C PRSS3 TBC1D9 TP53BP2 NNMT TPST2 NRXN3 FNBP4 ZHX2 DHRS3 TRRAP ZMYND11 DNAH14 ADAM9 CTTNBP2NL PSMA1 VPS28 C1GALT1C1 ESYT2 B3GNT5 TFPI2 SSH1 CMIP NR4A1 MBNL2 TCAF1 RIPK2 KNG1 GATAD2B CHODL ZFHX3 H1-0 ATP6V0E1 PHLDB2 PROS1 WWC2 TMEM176A NFIB COBL EHBP1 UBE2L6 JAK1 PIEZO2 RALGPS2 RABGAP1L IL15RA TRIM15 GLRX MAML3 HKDC1 BOD1L1 NSMCE2 PDLIM7 PLEC ERN1 TMPRSS3 R3HDM2 CPNE3 PUS10 SCAF11 EXOC6B DHRS9 EPHB2 SORBS1 MTUS1 TOM1 TIMP2 BIRC3 CEACAM7 KIF13A PLPP1 COPA ITGB1 MTARC2 MARVELD3 SH3GLB2 NAALADL2 TSPAN12 TPD52 ARHGAP32 ZBTB10 MPZL3 DYM RICTOR DNAJC22 GRHL1 YWHAG TDRP FNDC3B YAF2 MAP3K1 MXD1 CTIF SMYD2 DKK1 HNF4G ANKRD37 MCL1 DIP2C ARHGEF12 UPK1B SACK1B TPM2 RHOB IFITM3 ANKRD13A SHFL JUN ATAD2B RASA2 CXADR RHOV SELENOS TCHP CDKL5 AFAP1 ONECUT2 SH3KBP1 PROX1 EDA CASP3 TRIP12 PHC3 APLP2 NEK7 HS1BP3 TMEM131 RHOF EPB41L5 ETNK1 PDIA3 CDH17 HSPH1 BCAS1 CYB5A SPATS2 BTBD9 CLDN1 RBP4 KCTD8 SLC22A15 JUNB ATL2 PLEKHA4 TXNRD2 FBXO33 GAMT CXCL5 WWP1 BID F2 CKAP4 RNF114 CENATAC TMBIM1 SLC30A10 WWOX TAF2 EFNA1 CDKN2B NUDT4 MAGI3 KTN1 TCN1 SNTB1 ABL2 FHIT PAGE2B CPNE4 EVI5 HSPA5 TPM1 ABHD12 HS6ST2 TMEM267 CASP10 FARP2 ZFP36L1 ZC2HC1A IL4R HSP90B1 CNIH4 CAP2 ATP2B1 OTUD7B MCF2L2 MID1IP1 CRYBG2 LDLR WWTR1 DCP1A SORBS2 F10 ABHD3 LTBR ARID4B SLC22A23 HPCAL1 PIK3CB DENND5A FOS BICD1 USP53 PHYH HLCS STXBP5 CLK1 ABLIM3 PAK1 YAP1 TMEM45B ITGA5 SORCS2 ROBO1 FNDC4 TNFRSF1A INTS8 MYO1B HUWE1 MAML2 PBX1 PON1 MROH1 CCND1 ERC1 RAB32 AFDN B4GALT5 PTPRF CEBPB OSBPL2 HSD3B7 DIDO1 NCOA6 OFD1 SGCE FMO5 MICAL3 NEB CCL20 PPP1R9A DENND5B BEX3 SPP1 RALGAPB EDN1 PTPN12 TTC28 AMBP ARHGEF10L EXT1 SDC4 RNF130 SULF2 CCDC198 CD59 PGCKA1 TMTC2 DCAF6 ELMOD3 QSOX1 HSD17B2 PPP1R13B STOM SPATS2L NEDD9 RSF1 TMCC1 XAF1 PLBD1 LRRFIP1 NEDD4L COPB1 MYBPC1 HDIP1 SERPINA5 APOA2 LAMC1 NHERF1 RYBP MCC TNRC6A MARVELD2 SHANK2 LAMA5 PRSS23 CDH1 CD40 TSHZ2 SIL1 RALGAPA2 DSG2 CGN AGRN BICC1 PEX2 DSP MAN1A1 ATP6V0B RARRES2 FOXN2 ASGR2 TMBIM4 HLA-A HNF4A ANXA13 ARHGAP17 TSNARE1 AFMID FAM13A DHRSX TBC1D5 HMBOX1 PCDH1 FHIP1A PKN1 RDH10 SMYD3 PRAP1 MPPE1 ENAH DPP9 ZFYVE16 RCN1 PARD6B FARP1 SYNE4 HSPA6 FRMD5 TASOR2 CDHR5 APOH LPIN2 RAB22A CHKA PDLIM5 BEND7 C2 AHNAK PAFAH1B1 GPR39 SAMD12 COL4A5 CTSS TMEM51 KRT8 CORO1C CPM MT-CO1 VAMP5 DIP2B NFIA NOS1AP AIG1 ATP9A BRI3 FCHO2 MGST1 TJP1 MAP1LC3B CFTR PLAAT4 L3MBTL4 TRPC4AP PTPN2 PALM2AKAP2 USH1C EXTL3 CCN1 HDLBP LENG8 GRB10 SHROOM1 ZNF7 TBK1 RO60 ATXN1 GKN1 GNS FBXO32 SRGAP1 TAOK1 EPHA4 APOM HAPSTR1 ISG15 MPRIP FURIN ATP13A3 FER GNAI1 PAQR5 ZER1 ECHDC2 TOX3 MT-ND1 LUZP1 RDX SLC19A2 HDHD3 AGFG2 ZNF618 HLA-B NECTIN2 SETDB1 CP AGAP1 ID2 ASPH SMAD3 PUM2 ATP6V1C1 GALNT1 ADGRV1 UBR2 PHLDA2 LUZP2 CACHD1 RAB31 TOB1 LPGAT1 LZTR1 ARHGEF3 MAN1A2 TACSTD2 ASAH1 OSGIN2 PON2 RYK FZD6 PRRC2C DEGS1 CXXC5 KIAA1671 CLU KDM6A FRMD4A BRD10 PDP1 PIGU DLG1 AGMO IL6ST HS2ST1 PLEKHF2 ST3GAL1 CUX1 FLRT3 SH3D19 APOC1 TC2N PRKCE NHSL1 UNC13B PTPRE TRAM1 INAVA CRADD GUCY2C ETS2 MEIS2 ALB ARIH1 LRCH3 FBXO28 ZFTRAF1 TNS1 GNGT1 C1S UBE2H PLAG1 FGA ZNF704 LPP KDM2A FLNB DNAJB1 TRAP1 DCC RMC1 TF ANO10 HMGA2 NVL CLTB NBEAL1 UTRN HGSNAT WDFY3 INSR TOR1AIP2 ZC3H12C ELAPOR2 IL17RA CLIP2 SLC25A25 TMC4 CFH TICAM1 CLEC16A HERC4 MIA2 FABP1 PHLDA1 DNAJA4 PLOD2 TGIF1 F11R CRYAB MDM2 BACH1 MAP3K14 PHKB GCC2 ACSL4 SGMS1 FNIP2 ABCC3 CADPS2 MORC3 DST CASK RAPH1 EPHX1 LRP6 RBP2 FNTA STXBP1 EFR3A IER5L MYL12A RASD1 HSPB8 STOX2 CDX2 ACBD6 NR0B2 BIRC6 NCSTN CXCL10 ATP2B4 SSBP2 JAG1 ARL14 LRP1 SUCO EGFR MPZL1 CLASP1 PARD3 CES1 DEFB1 PTTG1IP ELF1 EPS8 PATJ PDZD8 TRIM5 ANXA4 TANC2 RDH11 DAPK1 RAB27B KLHL24 PLD1 NCOA3 TMEM117 EGR1 PLD3 ARFGEF1 SDCBP2 LMBRD1 RAI14 GGT7 AKAP9 PAG1 ALDH3B1 ALDOB CDR2 C4BPB PPP1R12B RND1 SLC1A1 HSPB1 ABI1 MED15 PLEKHA5 OGFR ACVR2A SRI RHOU TMEM45A CRKL LARGE1 BMP2 TRAPPC8 LAPTM4B ATP1B1 TP53INP1 MYO18B TCF12 EIF2S3 FBXO11 LYPLAL1 REEP5 EFEMP1 CERS6 MMP15 FCHSD2 TACC2 GSAP MID1 SMG1 MEIS1 SDC1 LMO7 CTNNB1 GLIS3 ACOX1 XBP1 SLC19A3 PAGE2 FBXL2 NOX1 APBB2 SPTBN1 PPP1R15A ANO6 TPCN1 ITGB6 TM7SF2 ATP2A2 NMT2 GOLM1 ARB2A LCOR CCDC91 VWA8 FLNA ALAD APP ADAM28 MAF SIPA1L1 ANKRD36C POR LIPF FBXL17 ZFX ARL5B SERPINA7 C1orf115 MSI2 SAA2 AFF4 TYMP IL2RG CHMP4C ARFGEF3 TRIO STEAP1 DNAJB6 CERS2 PACS1 SRPK2 HSP90AA1 PTPN14 TANK DHCR24 TMEM37 TRIB1 CAPN2 PMEPA1 CLDN4 CLDN3 MFF SLC51A SPPL3 BCL2L13 TTR GATA4 VMP1 IGSF1 DOCK7 SLC2A2 SNIP1 CRIM1 PEG10 CATSPERE FBXW11 FGD6 MT-ND4L TNFRSF21 MYL9 TCF7L1 ZNF644 GPHRA USP34 CNST MAPKAPK2 QKI CCN2 NQO1 NGEF F5 KIFC3 DUSP6 HHEX TNIK TMT1B PCSK5 JMJD1C IMMP2L SETD5 MFHAS1 FBXO17 TULP3 SP110 LRIG3 CLIP4 ST14 IPMK GOLGA4 NUCB1 ERBIN FNBP1L NFAT5 TCIM ARID2 MXRA5 CGGBP1 XDH WFDC2 VCL PROSER2 KNOP1 MUC13 HES1 SPATA7 ERICH5 GIGYF2 GREB1L ARHGEF18 ANKIB1 ABCD3 DOCK5 GAB1 PAWR SGK1 GOT1 RERE GAREM1 SLC39A4 HEBP1 DYNC1I1 CTSD KIAA1217 RAPGEF2 ERBB3 RAB3GAP1 P2RX4 CDK8 STAU2 TGFB2 ENDOD1 FAM20B CFDP1 FGG TRA2A RAPGEF4 CTSE HPGD SHTN1 NIPAL2 SHROOM3 SUMF1 BMPR2 RNMT TPST1 RPS6KA3 MT-CYB NPC1 CDH2 ANKH LETM2 ELL2 CACNA1D TRAPPC12 DENND4C ETV6 HIBCH NR6A1 VNN1 MYO1E TNKS SPTLC3 AADAC STAU1 ARHGAP27 PSME4 THAP7 TM4SF18 CAPN1 MT-ATP6 GOLT1A PAN3 AMIGO2 SERTAD1 KLHL29 XRN1 APOB ASGR1 MAOB CRP ZNF611 SP3 PISD RAP1B TBC1D15 PPP6R2 CEP350 CPA6 NRP1 PKHD1 GALM ARSL ARFGEF2 CARD11 ITSN2 IST1 TSC22D2 FMNL2 NPAS2 COL27A1 TFF1 CLRN3 KLF5 EIF4A2 TTC39C HABP2 EPB41L2 MYL12B ANKMY1 TFR2 ALDH3A2 LPCAT3 MTDH LONP2 PPP1R3B JAZF1 ATP6V0D2 WAC ACVR1B MX1 LIPH FAM168A GOLPH3 NOCT GRHL2 ZFC3H1 OSBPL3 GP2 MT-ND5 TXNRD1 SLC45A4 CDC42BPA MAST2 SIPA1L3 ATP6V1H BIRC2 SLC25A13 EPN1 MAST4 PRKCA DPM1 PTPRK XPR1 MGAT5 NFKBIZ PHLDB3 RIOK3 RPS6KC1 SPINK1 GOLGB1 SPINT2 RNF128 SRPX2 BAIAP2L1 CHD6 TM4SF5 KLHL5 OPHN1 AKAP13 PPFIBP1 CPEB2 SEMA6A PID1 SP100 MET CLDN23 PHKA2 PYCARD BEX2 RCOR3 ANKRD6 CHMP1B C11orf58 RBBP8 SCTR LGALS3BP GLG1 ARL15 ZNF207 SLC4A4 PARD3B NAV2 MRTFB SLC35D2 NR5A2 CD63 GLCE SEC31A MBD5 DPYD NFATC2 RAMP1 RIN2 LAMC2 BAMBI SLC22A3 SNX29 FBLIM1 PIK3AP1 YWHAZ SPTSSB PCSK6 KDM5B HOOK2 ACADVL TCF7L2 COMT GPATCH2 ZNF83 CBLB ARHGAP29 STIP1 SCMH1 CADM1 DOCK1 SLC37A1 MLLT10 EPAS1 CDK14 FAR2 CTNNA1 RPAP2 CDC73 PRKAA1 BCL2L1 CEACAM1 VAPA VCPIP1 BCAS3 TMEM123 PRSS8 SIK3 LSR SIAH1 SLC20A2 PRKAB2 MT-ND4 ATRX KDM7A ATP11A CRACD NME3 RABL3 SIK2 SCARB2 IL18 CREB5 LYPD6B BTG1 TMEM205 ELL PERP INSIG2 ATRN ZNF254 APOC2 TNFRSF11B NUAK2 APOE CD81 MAP3K8 SERPINA4 CBFA2T2 NEO1 IQCE ADIPOR2 KDM4C AMBRA1 UBE2E2 FXYD3 ARHGEF38 NALF1 NAPG APOL6 H2AJ TFPI GPRC5A RNF111 PHGR1 ACBD3 BCL10 MYO1D NCK1 FOSB CABYR GSDMD DALRD3 LAPTM4A TNFRSF10D HIP1 MT-ND3 MEF2A FAM171A1 USP14 WBP1L PTPRH ZHX3 ACTN4 HLA-E MRTFA OSBPL1A RESF1 ELF3 OCLN RREB1 GCNT3 TPD52L2 YES1 FCER1G SEMA3E CYP7B1 TRMT11 SERPINE2 UGCG PLS3 PVR AGT STK39 MARCHF6 PSD3 CDK17 ALDH1A2 CACNA1C HIVEP1 VPS13B WDR26 CAV2 SMURF1 NCEH1 PCMTD1 KMT2A TIPARP APOC3 OAF PROCR SERPINE1 RNF103-CHMP3 PTK2 SCARB1 SOX9 DOCK9 TAOK3 LRRFIP2 ST6GAL1 SKIL NUCB2 ACMSD ZNF444 ZFAND3 CSPP1 RIC8B LAMA3 PPP1R16A NCOA1 STAG1 UBE2B SLC35A2 CREB3L2 SPIDR FAM135A TANC1 ABI2 ANKRD11 ARID3A CLIP1 MTFR1 NTN4 UBAP1 KRT18 TMEM135 FN1 WWC1 FAM78B MBTD1 TACC1 RNF170 GLS EIF2AK4 ATF3 IGFBP3 TBL1X TSPAN6 SND1 PIGA GKN2 NAPRT SVIL KHDC4 SENP5 CNOT2 CALD1 PHLDA3 SOX4 SLMAP MATN2 DIS3L2 SP140L SOBP PRICKLE2 IGF2BP2 NCOA2 TMPRSS2 EMP1 MACROD2 AHSG KIF21A DSC2 ZSWIM6 SERPINF1 MAGI1 STK38L PPP6R3 COMMD5 MED13L RGN DUSP1 TUT7 ITCH SDC2 GRB14 UBR5 IL17RB AKR1C3 RRBP1 RIC1 ACVR1 LYN GBP1 SLC20A1 ABTB2 TMEM87A GPBP1 VEZT LARP4B OSBPL10 LMTK2 NPNT MGAT4A UBE2Q1 ITPKC UGT2B15 GEM MTG2 SPTAN1 STS VIL1 SYT1 CTSZ AAK1 CEP83 ATP10B ATP6V1E1 LDLRAD4 MAP4K3 PLLP L1TD1 RFLNA C5 SUN1 GPC6 MAT2A LIMA1 PLCXD1 DMXL1 LRPAP1 ZNF281 CANX POF1B KYNU MED14 SOX6 BEX4 RNF121 GABRE ANKS1A RPRD2 P4HA1 ARHGAP42 AFG3L2 CTNND2 KIF13B TNFSF10 DENND1A PCCA ERRFI1 NIPBL ORMDL2 SEC11C A1CF STRN3 CCSER1 CHD9 GPX2 TFCP2 MYH14 TMEM63B SH2D3A CEACAM5 EPPK1 PLXNA2 CAPN8 MYOM1 ATG4B DEPTOR PPP1R21 PPM1L KLF6 GATM NXN SH3RF1 APPL2 QRICH1 PTPRJ CTSA WASHC5 TNFRSF10B TNS3 MECOM CPQ PALS2 TUBB6 MYO7B MTSS1 SHROOM2 MT-ATP8 ZFAT CELF1 TMEM176B CD46 TMC5 GADD45B PITX1 SGPP2 LETMD1 KRTCAP3 SLC38A2 SIPA1L2 IER5 ENTPD5 IFI27 FRS2 PRKDC DNAJC1 TMEM163 OCA2 PDSS2 PCED1B SLC30A7 COL22A1 DUOX2 SFN HSPA4 PLIN2 CA12 SPEN EREG SERPINH1 WNK1 LRBA RASAL2 USP9X MAP7 RRAS2 SELENOP ZFP36L2 SLC38A1 SPIRE1 MYO9B RBPMS DMKN MT-ND2 PRAG1 RBM41 IDH1 TGM2 PAGE5 SQSTM1 ADGRG6 KANK1 GDA THOC2 SAT1 NLRP2 TPRG1 FAM91A1 COBLL1 TMBIM6 TIMP3 DPY19L4 CDHR2 KDM3B PKP4 ATXN2 GRINA RAPGEF5 GFPT1 CRY1 IL1RAP CLMN BAZ2B CTSH BNIP5 APOA1 ESRP1 ITGAV CEBPD SCN8A PIK3C2A CREBRF TIMP1 UGDH FDX1 NCOR1 SLC15A1 RSBN1L ATP1A1 TNRC18 PPP1R12A NDUFAF6 DUOXA2 BTG2 HSPA1B CPEB4 UBC PPP2R5A TMEM120A CSNK1A1 PSMD1 IP6K2 ATXN2L UBE2R2
Column: CAM4-12-12018-s003.xlsx-Supplementary_Table_S4-Gene2
Caption: AFP expression in AFP‐producing cells. The results of correlation analysis are presented in Table **S4**  Supplementary Table S4  Click here for additional data file

Paper: PMC10242870
